Paper: PMC7523390
Source: Rummagene, which extracts columns of genes from supplementary tables. Genes are given as human symbols even where the study used another organism, and not in the table's order.

Column: fmicb-11-575102.nxml--Gene_name_Primer
Genes (5): TNF RPL13A TJP1 IL1B FAS
